Source: Rummagene, which extracts columns of genes from supplementary tables. Genes are given as human symbols even where the study used another organism, and not in the table's order.

Genes (96): NEBL SHROOM2 ACTN2 DIXDC1 MYBPC2 INF2 ABL1 DSTN CORO2B WASL TMSB10 TMSB15A MARCKS CORO1B KLHL3 CNN2 MICAL2 MYO6 MARCKSL1 FKBP15 ENAH TMSB15B TAGLN TPM4 MPRIP TPM2 CNN1 VASP VILL SNTA1 EPB41L3 LASP1 FHOD3 ACTR3B MYRIP EZR MSN SNTB2 SPTBN2 TWF1 KLHL20 MYO1D PARVA PFN1 ARPC5 TMOD1 MTSS1 TMOD3 SNTG2 ACTN1 ARPC5L GMFB PIP CALD1 SYNPO CORO1A CAPZB ARPC3 GMFG LCP1 MYO9A PHACTR2 MYH3 KPTN TNNI3 UTRN ACTR3 CFL1 MYO1C ARPC2 FLNB MYH8 FLNC WIPF1 PLS1 EVL MICAL3 CTTN CAPZA1 DST WDR1 WASF2 SPTAN1 MYH1 DNASE1 PLEC SVIL MYO5C CNN3 TPM3 AIF1 MYLK NEB FLNA ABLIM3 WASF1
Column: ncomms15237-s3.xlsx-ABPs_in_ER_and_ER--SYMBOLS
Caption: Supplementary Data 2ABPs (Gene Symbol) differentially expressed between ER+ ADH and normal tissues (ADH_N) or ER+ DCIS and normal tissues (DCIS_N) or ER+ IDC1 and normal tissues (IDC1_N) or ER+ IDC2 and normal tissues (IDC2_N) or ER+ IDC3 and normal tissues (IDC3_N) or ER+ IDC1 and ER+ DCIS (IDC1_DCIS) or ER+ IDC2 and ER+ DCIS (IDC2_DCIS) or ER+ IDC3 and ER+ DCIS (IDC3_DCIS) or ER- IDC2 and normal tissues (IDC2_N) or ER- IDC3 and normal tissues (IDC3_N) are listed. Fold changes are in Log2R. ABP were classified into 6 categories according to their function on actin, reported in the literature. Adapter/Scaffold (Dark Blue); Polymerization (Light Blue); Inhibition of polymerization/Stabilization (Red); Cross-linkers/Bundlers (Green); Motors (Black) and Severing/Depolymerization (Yellow). Related to Figure 3

Genes (126): GMFG STK38L MYO5C PFN1 ADD2 WDR1 TMOD3 MAEA SHROOM2 CORO1B MTSS1 TAGLN TMOD2 MARCKS MYH9 ARPC5 PLEC ACTR3B FHOD1 PHACTR1 MYO10 DST EZR FLNB MYO1D LCP1 MYH15 TPM3 MYO6 SPTB VASP CORO2B CALD1 MRTFA MYO1F DAAM1 POF1B CTTN MTSS2 CAPZB CAPZA1 TWF1 MSN EMD ARPC3 CORO1C TPM4 SPTAN1 PIP SNTG1 NEBL TMSB10 KPTN SPTBN5 ARPC1A MYH8 ACTR3 TNNI3 SYNPO2L GMFB CNN1 INF2 SVIL MED28 ACTN4 SNTG2 SYNPO HDAC6 SPTBN2 DNASE1 INPPL1 CYFIP1 TMSB15A ACTN1 ARPC5L MYRIP TPM2 SNTB2 CFL1 DBN1 ABLIM3 MYBPC2 SNTA1 PHACTR4 FHOD3 WIPF2 MYLK PARVA EPB41L3 MYO7B EPB41 ABL2 ACTN2 KLHL3 SNTB1 ARPC2 MYH7B MYH4 FLNA MYH7 AIF1 VILL TNNI1 MYO1E MYO1C WASL KLHL20 CORO1A TMOD1 SYN1 WASF1 TWF2 ENAH SCIN NEB PFN2 FKBP15 DSTN WIPF1 MARCKSL1 DIXDC1 NRAP MICAL1 MYH13 MICAL2 AVIL
Column: ncomms15237-s3.xlsx-ABPs_in_ER_and_ER--SYMBOLS_1

Paper: PMC5440822
